Gene lists read by software from the paper's tables and supplementary files (Rummagene). Names were converted to human gene symbols, whatever the organism studied; row order is not kept.

Genes (6): ARG2 CLC IL4 ZBTB35 FERMT3 KCNH3
Column: pgen.1004818.s018.xlsx-Supp_Table7-Unnamed_5
Caption: two cohorts, and we observed evidence consistent with cis-mediation for five of the six (**Table S7**)  Replication of cis-mediation in two independent cohorts.(XLSX)  Click here for additional data file

Genes (32): VPS28 NPL PADI4 ZNF429 TMC6 EIF2AK1 GNLY CCL5 UQCRH IFITM2 APOBEC3C MANBA ZNF544 TUBB3 GATA2 TRIM69 FCN1 SNRNP27 PPP1R15A RBPMS2 LYZ ARHGEF3 SLU7 TREML1 RPL28 RILPL2 RPS26 WASHC3 SLC2A8 TYMP CIMAP1B MKRN1
Column: pgen.1004818.s013.xlsx-Supp_Table2-Unnamed_3
Caption: cis-transcript, suggesting that the measured transcript is the primary mediator of the trans-eQTL effect (**Table S2**)  A) Characteristics of trans-eQTL associations (P<8.4×10−9) showing evidence of mediation (mediation proportion>0 and Sobel P<10−5). B) Characteristics of "suggestive" trans-eQTL associations (8.4×10−9 <trans-P <10−7) showing evidence of mediation (mediation proportion>0 and Sobel P<10−15).(XLSX)  Click here for additional data file

Genes (43): ARG2 TRO ZFP82 EFCAB11 EPB41L5 N4BP2 KCNH3 ZNF385A KREMEN2 STX2 ADGRE3 OXSM UQCRHL PRDX2 IP6K2 IGFBPL1 ATIC SH2D3C ARHGEF10L LSM1 KCNMB2 SPC25 MAGED2 PTP4A3 SOX7 HERPUD2 HSF1 DOLK MUC7 ZBTB35 COL9A2 ART1 PABPC4 STX1B ADD1 MMP24 IL4 TUBGCP6 FERMT3 SMS TXNDC12 SLC25A14 CLC
Column: pgen.1004818.s013.xlsx-Supp_Table2-Unnamed_5

Genes (372): CDKN2D GLMP RPL3 PRMT5 MX1 CYTH1 RGS18 ZNF746 KLF6 KLHL5 KCTD3 BEGAIN WASF1 MAGED2 ACHE USP24 RBM33 RNF19A RPL8 AQP8 VWF CLSPN SNUPN C9orf72 JADE1 ITIH2 ACAA1 DIMT1 HOXC6 ZDHHC16 SPCS1 KLF4 C1orf174 WEE1 NT5C2 MYO19 PGLS VAPA CREB3L2 DAAM1 CGREF1 TNFSF4 ZNF827 PSMG2 GUCY1A1 OR2AG1 RFPL1 EPB41L5 NDUFAF2 SNX25 CENPB VPS13C EMC3 SPATA31H1 ADGRE3 ITM2B PTP4A3 HGF B3GALT6 ZNF814 CAMKV S100A3 DYRK4 SYT11 ARSF ZNF721 ADD1 EIF2B2 ABL1 ID4 WASHC1 AP3B1 TLR9 RETREG1 UQCRHL SMS LIPF EXOC6 RPL7A TMEM108 EHD1 SCGB1C1 TMEM121B MYLK2 QKI COPG2 PAGE5 H2AC25 ZNF385A OGT DNAJC24 B9D2 ARMH1 TMEM221 IL4 PLOD1 ACTL6A SMIM5 SNCA BTF3 RNF141 PDHA2 RPS2 SLC38A5 AMDHD1 DEF8 PLOD3 TRIM6-TRIM34 ANKRD17 FTSJ1 CD24 SLC38A11 SOX7 POLR3C IP6K2 XRCC6 KCNMA1 CXorf58 TMEM70 CHTOP SCN7A ZNF559 PRDX2 CAPZB SLC25A14 TSLIG1 PDE9A EFEMP2 SFI1 SKP2 TRPV1 CLEC10A FUBP3 SPATA21 IGFBPL1 CNOT2 CDHR3 VCF2 ACD RPS10-NUDT3 AVP OR5M1 WAS ZNF510 HNRNPK ACOT7 PARD6G TTC14 H2BC21 HNRNPA3 FBLN1 POLR2G MINK1 ZNF154 CXCL14 XRCC5 SYPL1 TIMD4 TRAPPC1 CRISP1 TMC6 RBM12B CBX3 ACTG1 KCNH3 MARVELD3 NRP1 BAG5 OR6B3 IFI44L MTOR EPHX1 PAPOLA ZNRD2 NT5C1A ZNF292 BMAL2 LILRB3 WDR7 GADD45A ATIC MTURN DUSP22 IGFBP1 ELF3 CCNJL FGGY HMOX1 ST3GAL3 LIAT1 H4C8 TUBB1 MEIS2 COX4I2 GSDMB MRPS26 SRSF6 CDC26 IRS1 WBP2 TINF2 NHP2 BTN2A2 MYO7A TIAM2 TMEM87A NHLRC4 RPL29 TMEM237 FERMT3 KREMEN2 ACVR1 HELZ2 PF4V1 PTPRF RRAGA JTB TUBGCP6 CLC CARNS1 HNRNPA1L2 SPC25 KRTCAP2 CSNK2A1 H3-3B EXOC1 GCOM1 RPP25 ARHGEF2 HSF1 JAM3 COL9A2 ARMC10 EDN1 C8orf58 VGLL2 MYL9 DNAH12 ZBTB35 GRAP2 TMEM273 ABHD3 TP73 AQP10 FANCI TBC1D9B PARL EFCAB11 PFKFB4 DDRGK1 ANKRD9 HGD ANXA10 FOXI3 PTPRS IFIT1 CLEC4C TMEM154 ART1 GOT2 EID1 DBI LDHA CD72 TNPO1 PLEKHS1 RABEP1 GNB1L SHROOM3 EEIG1 REV1 RNF126 KRTAP1-1 SHH TFAP2B TSPAN9 GPR25 ARHGAP10 MUC7 DOLK MMP24 NCAPG2 TRO DEAF1 SLC25A10 CNST AKTIP GNB1 ISL1 ARG2 PTK2 TBL1X ALDOB CXCL5 KLF13 POLD3 HNRNPC LSM1 TGFBRAP1 ENTR1 SEC13 KHNYN KIF5C ESYT2 DCXR CYP27A1 CSNK1G2 UGGT1 WDR72 C15orf61 SRPX ADD3 CRTC2 ZNF583 CDYL PABPC4 SLC25A33 SETMAR MCUR1 TAF1C AKNA SPOCD1 HERPUD2 OR10J1 TGFB1I1 TRIM56 RASSF5 LRP10 LDB3 N4BP2 ME2 LY75-CD302 ZNF274 B3GNT9 MAZ ST8SIA5 IFITM3 JOSD1 PGRMC1 STX1B FANCB PEAR1 FKBP3 SLC25A13 KRT1 NUDT18 SF1 BMP6 TRAPPC6B GABRA3 RYBP TMTC4 TRPM4 PARP8 PRIMA1 ZNF256 HOPX SLC22A16 PTGS1 SRFBP1 TRA NPTX1 HMGB1 NAV2 ZNF287 OR5W2 FSTL1 ARHGEF10L KERA UNC93B1 LIMS1 CDK5RAP3
Column: pgen.1004818.s012.xlsx-Supp_Table_1-Unnamed_4
Caption: probe and unique trans-eQTL region, corresponding to 419 unique trans-eQTL associations at the gene-level (**Table S1**)  Observed trans-eQTLs at an FDR of 0.05 (P<8.4×10−9)(XLSX)  Click here for additional data file

Genes (54): MX1 LIMS1 ARID4B JADE1 TMEM121B SPCS1 ACVR1 JAM3 PLOD3 AQP10 ZNRD2 KRTCAP2 CRISP1 PF4V1 SYT11 IP6K2 SIRAL2 TRPM4 ZBTB35 ZNF671 PTGS1 OR2AG1 ITGA2B DUSP22 PLOD2 TRIM56 CLEC10A PDE9A CLEC4C TRAPPC1 GUCY1A1 CXCL5 ACD TSC22D1 CEPT1 HERC5 ABHD3 COL9A2 IFI44L KREMEN2 AVP HSCB POLR2G MINK1 TMEM176A TSPAN9 TXNDC12 B9D2 IFIT1 SPOCD1 IFI6 ACAA1 ATIC DEF8
Column: pgen.1004818.s016.xlsx-Supp_Table5-Unnamed_1
Caption: [17]. Among the 2,493 trans-eQTLs with P<10−7, 59 have been observed in prior studies (**Table S5**)  Trans-eQTLs observed in this study and in prior studies.(XLSX)  Click here for additional data file

Paper: PMC4256471
